Paper: PMC13685403
Gene lists read by software from the paper's tables and supplementary files (Rummagene). Names were converted to human gene symbols, whatever the organism studied; row order is not kept.

Column: MOL2-9999-0-s001.docx-4-Gene
Genes (13): FOXO4 FOXO1 GADD45A BCL2L11 GAPDH IGF1R CCND2 BBC3 B2M SESN3 USP7 BCL2L1 FOXO3
